Source: Rummagene, which extracts columns of genes from supplementary tables. Genes are given as human symbols even where the study used another organism, and not in the table's order.

Genes (13): CYP2C19 CYP1A1 CYP2D6 CYP2C8 CYP2E1 CYP3A4 CYP1A2 UGT1A3 UGT2B15 CYP2C9 UGT2B7 UGT1A1 CYP2B6
Column: ijms-24-04543.nxml--mRNA_vs_Protein_Correlation_Coefficient
Caption: and protein abundance was observed. Only CYP2E1/CYP2E1 and CYP2C19/CYP2C19 did not demonstrate significant correlations (**Table 1**)  Correlations (Spearman coefficient, r) between protein abundance and mRNA expression levels of CYPs and UGTs in HCV livers (HCV), HCV liver disease stages (Child–Pugh class A, B and C), as well as the controlsProteinCYP1A1CYP1A2CYP2B6CYP2C8CYP2C9CYP2C19CYP2D6CYP2E1CYP3A4UGT1A1UGT1A3UGT2B7UGT2B15

Paper: PMC10002520
